Paper: PMC11634769 (part 2 of 3)
Source: Rummagene, which extracts columns of genes from supplementary tables. Genes are given as human symbols even where the study used another organism, and not in the table's order.

Column: 44161_2024_567_MOESM3_ESM.xlsx-ST_1-Unnamed_6
Genes (1466): AARSD1, ABHD14B, ABL1, ACAA1, ACAN, ACE2, ACOX1, ACP5, ACP6, ACTA2, ACTN4, ACVRL1, ACY1, ADA, ADA2, ADAM15, ADAM22, ADAM23, ADAM8, ADAMTS13, ADAMTS15, ADAMTS16, ADAMTS8, ADCYAP1R1, ADGRB3, ADGRE2, ADGRE5, ADGRG1, ADGRG2, ADH4, ADM, AFP, AGER, AGR2, AGR3, AGRN, AGRP, AGXT, AHCY, AHSP, AIF1, AIFM1, AK1, AKR1B1, AKR1C4, AKT1S1, AKT3, ALCAM, ALDH1A1, ALDH3A1, ALPP, AMBN, AMBP, AMFR, AMIGO2, AMN, AMY2A, AMY2B, ANG, ANGPT1, ANGPT2, ANGPTL1, ANGPTL2, ANGPTL3, ANGPTL4, ANGPTL7, ANKRD54, ANPEP, ANXA10, ANXA11, ANXA3, ANXA4, ANXA5, AOC1, AOC3, APBB1IP, APEX1, APLP1, APOH, APOM, APP, APRT, AREG, ARG1, ARHGAP1, ARHGAP25, ARHGEF12, ARID4B, ARNT, ARSA, ARSB, ART3, ARTN, ASAH2, ASGR1, ATF2, ATG4A, ATOX1, ATP5IF1, ATP5PO, ATP6AP2, ATP6V1D, ATP6V1F, ATXN10, AXIN1, AXL, AZU1, B4GALT1, B4GAT1, BACH1, BAG3, BAG6, BAIAP2, BAMBI, BANK1, BAX, BCAM, BCAN, BCL2L11, BCR, BGN, BID, BIN2, BIRC2, BLMH, BLVRB, BMP4, BMP6, BOC, BPIFB1, BRK1, BSG, BST1, BST2, BTC, BTN2A1, BTN3A2, C19orf12, C1QA, C1QTNF1, C2, C2CD2L, C4BPB, CA1, CA11, CA12, CA13, CA14, CA2, CA3, CA4, CA5A, CA6, CA9, CALB1, CALB2, CALCA, CALCOCO1, CAMKK1, CANT1, CAPG, CARHSP1, CASP1, CASP10, CASP2, CASP3, CASP8, CBLIF, CBLN4, CC2D1A, CCDC80, CCL11, CCL13, CCL14, CCL15, CCL16, CCL17, CCL18, CCL19, CCL2, CCL20, CCL21, CCL22, CCL23, CCL24, CCL25, CCL26, CCL27, CCL28, CCL3, CCL4, CCL5, CCL7, CCL8, CCN1, CCN2, CCN3, CCN4, CCN5, CCS, CCT5, CD109, CD14, CD160, CD163, CD164, CD177, CD1C, CD200, CD200R1, CD207, CD209, CD22, CD244, CD27, CD274, CD276, CD28, CD2AP, CD300C, CD300E, CD300LF, CD300LG, CD302, CD33, CD34, CD38, CD4, CD40, CD40LG, CD46, CD48, CD5, CD55, CD58, CD59, CD6, CD63, CD69, CD70, CD74, CD79B, CD83, CD84, CD8A, CD93, CD99, CD99L2, CDC27, CDC37, CDCP1, CDH1, CDH15, CDH17, CDH2, CDH3, CDH5, CDH6, CDHR1, CDHR2, CDHR5, CDKN1A, CDKN2D, CDNF, CDON, CDSN, CEACAM1, CEACAM21, CEACAM3, CEACAM5, CEACAM8, CEBPB, CELA3A, CEP164, CEP20, CEP43, CEP85, CERT1, CES1, CES2, CES3, CETN2, CFC1, CGA, CGREF1, CHAC2, CHEK2, CHGB, CHI3L1, CHIT1, CHL1, CHMP1A, CHRDL1, CHRDL2, CIAPIN1, CKAP4, CKMT1A, CKMT1B, CLC, CLEC10A, CLEC11A, CLEC14A, CLEC1A, CLEC1B, CLEC4A, CLEC4C, CLEC4D, CLEC4G, CLEC5A, CLEC6A, CLEC7A, CLIP2, CLMP, CLPP, CLPS, CLSPN, CLSTN1, CLSTN2, CLTA, CLUL1, CNDP1, CNPY2, CNPY4, CNST, CNTN1, CNTN2, CNTN3, CNTN4, CNTN5, CNTNAP2, COL18A1, COL1A1, COL4A1, COL6A3, COL9A1, COLEC12, COMP, COMT, COPE, CORO1A, COX5B, CPA1, CPA2, CPB1, CPE, CPM, CPPED1, CPVL, CPXM1, CR2, CRACR2A, CRADD, CREG1, CRELD2, CRH, CRHBP, CRHR1, CRIM1, CRIP2, CRIPTO, CRISP2, CRKL, CRLF1, CRNN, CRTAC1, CRTAM, CRX, CSF1, CSF2RA, CSF3, CST3, CST5, CST6, CST7, CSTB, CTF1, CTRB1, CTRC, CTSB, CTSC, CTSD, CTSF, CTSH, CTSL, CTSO, CTSS, CTSV, CTSZ, CX3CL1, CXADR, CXCL1, CXCL10, CXCL11, CXCL12, CXCL13, CXCL14, CXCL16, CXCL17, CXCL3, CXCL5, CXCL6, CXCL8, CXCL9, DAB2, DAG1, DAPP1, DARS1, DBI, DBNL, DCBLD2, DCN, DCTN1, DCTN2, DCTN6, DCTPP1, DCXR, DDAH1, DDC, DDR1, DECR1, DEFA1, DEFA1B, DEFB4A, DEFB4B, DFFA, DGKZ, DIABLO, DKK1, DKK3, DKK4, DKKL1, DLK1, DLL1, DNAJA2, DNAJB1, DNAJB8, DNER, DNMBP, DNPH1, DOK2, DPEP1, DPEP2, DPP10, DPP4, DPP6, DPP7, DPT, DPY30, DRAXIN, DRG2, DSC2, DSG2, DSG3, DSG4, DTX3, DUOX2, DUSP3, EBAG9, EBI3, ECE1, EDA2R, EDAR, EDIL3, EFEMP1, EFNA1, EFNA4, EGF, EGFL7, EGFR, EGLN1, EIF4B, EIF4EBP1, EIF4G1, EIF5A, ELOA, ENAH, ENG, ENO1, ENO2, ENPP2, ENPP5, ENPP7, ENTPD2, ENTPD5, ENTPD6, EPCAM, EPHA1, EPHA10, EPHA2, EPHB4, EPHB6, EPHX2, EPO, EPS8L2, ERBB2, ERBB3, ERBB4, ERBIN, EREG, ERP44, ESAM, ESM1, EZR, F11R, F2R, F3, F7, F9, FABP1, FABP2, FABP4, FABP5, FABP6, FABP9, FADD, FAM3B, FAM3C, FAP, FAS, FASLG, FBP1, FCAR, FCER2, FCGR2A, FCGR2B, FCGR3B, FCN2, FCRL1, FCRL2, FCRL3, FCRL5, FCRL6, FCRLB, FEN1, FES, FETUB, FGF19, FGF2, FGF21, FGF23, FGF5, FGFBP1, FGFR2, FGR, FHIT, FIS1, FKBP1B, FKBP4, FKBP5, FKBP7, FLI1, FLRT2, FLT1, FLT3, FLT3LG, FLT4, FMNL1, FMR1, FOLR1, FOLR2, FOLR3, FOSB, FOXO1, FOXO3, FRZB, FST, FSTL3, FUCA1, FURIN, FUS, FUT3, FUT5, FUT8, FXN, FXYD5, FYB1, GAL, GALNT10, GALNT2, GALNT3, GALNT7, GAS6, GBP2, GBP4, GCG, GCNT1, GDF15, GDF2, GDNF, GFAP, GFER, GFOD2, GFRA1, GFRA2, GFRA3, GGA1, GGH, GGT1, GGT5, GH1, GH2, GHRHR, GHRL, GKN1, GLB1, GLO1, GLOD4, GLRX, GLT8D2, GMPR, GNE, GNLY, GOLM2, GOPC, GP1BA, GP2, GP6, GPA33, GPC1, GPC5, GPKOW, GPNMB, GPR37, GRAP2, GRK5, GRN, GRPEL1, GSAP, GSTA1, GSTA3, GSTP1, GUCA2A, GUSB, GYS1, GZMA, GZMB, GZMH, HAGH, HAO1, HARS1, HAVCR1, HAVCR2, HBEGF, HBQ1, HCLS1, HDGF, HEBP1, HEXIM1, HGF, HGS, HK2, HLA-DRA, HLA-E, HMBS, HMOX1, HMOX2, HNMT, HNRNPK, HPCAL1, HPGDS, HS3ST3B1, HS6ST1, HSD11B1, HSP90B1, HSPA1A, HSPB1, HSPB6, HSPG2, HTRA2, HYAL1, HYOU1, ICA1, ICAM1, ICAM2, ICAM3, ICAM4, ICAM5, ICOSLG, IDI2, IDS, IDUA, IFNG, IFNGR1, IFNGR2, IFNL1, IFNLR1, IGF1R, IGF2R, IGFBP1, IGFBP2, IGFBP3, IGFBP4, IGFBP6, IGFBP7, IGFBPL1, IGSF3, IGSF8, IKBKG, IKZF2, IL10, IL10RA, IL10RB, IL11, IL12A, IL12B, IL12RB1, IL13, IL13RA1, IL15, IL15RA, IL16, IL17A, IL17C, IL17D, IL17F, IL17RA, IL17RB, IL18, IL18BP, IL18R1, IL18RAP, IL19, IL1A, IL1B, IL1R1, IL1R2, IL1RAP, IL1RN, IL2, IL20, IL20RA, IL22RA1, IL24, IL27, IL2RA, IL2RB, IL32, IL33, IL33R, IL34, IL36R, IL3RA, IL4, IL4R, IL5, IL5RA, IL6, IL6R, IL6ST, IL7, IL7R, ILKAP, IMPA1, ING1, INHBC, INPP1, INPPL1, IPCEF1, IQGAP2, IRAG2, IRAK1, IRAK4, ISLR2, ISM1, ITGA11, ITGA5, ITGA6, ITGAM, ITGAV, ITGB1, ITGB1BP1, ITGB1BP2, ITGB2, ITGB5, ITGB6, ITGB7, ITIH3, ITM2A, IVD, JAM2, JCHAIN, JUN, KAZALD1, KCNIP4, KDR, KEL, KIFBP, KIR2DL3, KIR3DL1, KIRREL2, KIT, KITLG, KLB, KLK1, KLK10, KLK11, KLK12, KLK13, KLK14, KLK4, KLK6, KLK8, KLRB1, KLRD1, KRT14, KRT18, KRT19, KRT5, KYAT1, KYNU, L1CAM, LACTB2, LAG3, LAIR1, LAIR2, LAMA4, LAMP2, LAMP3, LAP3, LAT, LAT2, LAYN, LBP, LBR, LCN2, LDLR, LEFTY2, LEP, LEPR, LGALS1, LGALS3, LGALS4, LGALS7, LGALS7B, LGALS8, LGALS9, LGMN, LHB, LHPP, LIF, LIFR, LILRA2, LILRA5, LILRB1, LILRB2, LILRB4, LILRB5, LPCAT2, LPL, LPO, LRIG1, LRP1, LRP11, LRPAP1, LRRC25, LRRN1, LSM1, LSP1, LTA, LTA4H, LTBP2, LTBP3, LTBR, LTO1, LXN, LY6D, LY75, LY9, LY96, LYAR, LYN, LYPD1, LYPD3, LYPD8, MAD1L1, MAEA, MAGED1, MANF, MANSC1, MAP2K6, MAP3K5, MAP4K5, MAPK9, MAPT, MARCO, MASP1, MATN2, MATN3, MAVS, MAX, MB, MCAM, MCFD2, MDGA1, MDK, MED18, MEGF10, MEGF9, MEP1B, MEPE, MERTK, MESD, MET, METAP1, METAP1D, METAP2, MFAP3, MFAP5, MFGE8, MGLL, MGMT, MIA, MICA, MICB, MIF, MILR1, MITD1, MLN, MME, MMP1, MMP10, MMP12, MMP13, MMP3, MMP7, MMP8, MMP9, MNDA, MOG, MPHOSPH8, MPI, MPIG6B, MPO, MRPL46, MSLN, MSMB, MSR1, MSRA, MSTN, MTPN, MUC13, MUC16, MVK, MYO9B, MYOC, MZB1, MZT1, NAAA, NADK, NAMPT, NBN, NCAM1, NCAM2, NCAN, NCF2, NCK2, NCLN, NCR1, NCS1, NDRG1, NDUFS6, NECTIN2, NECTIN4, NEFL, NELL1, NELL2, NFASC, NFATC1, NFATC3, NFKBIE, NGF, NID1, NID2, NINJ1, NME3, NMNAT1, NOMO1, NOS1, NOS3, NOTCH1, NOTCH3, NPDC1, NPM1, NPPB, NPPC, NPTN, NPTX1, NPTXR, NPY, NRCAM, NRP1, NRP2, NRTN, NSFL1C, NT5C3A, NT5E, NTF3, NTF4, NTRK2, NTRK3, NUB1, NUCB2, NUDC, NUDT2, NUDT5, NXPH1, OBP2B, ODAM, OGFR, OGN, OLR1, OMD, OMG, OPTC, OSCAR, OSM, OSMR, OXT, P4HB, PADI2, PADI4, PAEP, PAG1, PAK4, PAM, PAMR1, PAPPA, PARK7, PARP1, PBLD, PCDH1, PCDH17, PCOLCE, PCSK9, PDCD1, PDCD1LG2, PDCD5, PDCD6, PDGFA, PDGFB, PDGFC, PDGFRA, PDGFRB, PDLIM7, PDP1, PEAR1, PEBP1, PECAM1, PFDN2, PFKFB2, PGF, PGLYRP1, PHOSPHO1, PI3, PIGR, PIK3AP1, PIK3IP1, PILRA, PILRB, PKLR, PLA2G10, PLA2G15, PLA2G1B, PLA2G2A, PLA2G4A, PLA2G7, PLAT, PLAU, PLAUR, PLIN1, PLIN3, PLPBP, PLTP, PLXDC1, PLXNA4, PLXNB2, PLXNB3, PM20D1, PMVK, PNLIPRP2, PNPT1, PODXL, PODXL2, POLR2F, PON2, PON3, PPCDC, PPIB, PPM1A, PPME1, PPP1R12A, PPP1R2, PPP1R9B, PPP3R1, PPY, PQBP1, PRCP, PRDX1, PRDX3, PRDX5, PRDX6, PREB, PRELP, PRKAB1, PRKAR1A, PRKCQ, PRKRA, PRL, PROC, PROK1, PRSS2, PRSS27, PRSS8, PRTFDC1, PRTG, PRTN3, PSG1, PSIP1, PSMA1, PSMD9, PSME1, PSME2, PSMG3, PSPN, PSRC1, PTEN, PTGDS, PTH1R, PTK7, PTN, PTPN1, PTPN6, PTPRF, PTPRM, PTPRN2, PTPRS, PTS, PTX3, PVALB, PVR, PXN, QDPR, QPCT, RAB37, RAB6A, RAB6B, RABEPK, RABGAP1L, RAD23B, RANGAP1, RARRES1, RARRES2, RASA1, RASSF2, RBKS, RBP2, RBP5, RCOR1, REG1A, REG1B, REG3A, REG4, RELT, REN, RET, RETN, RGMA, RGMB, RGS8, RHOC, RIGI, RILP, RNASE3, RNASET2, RNF41, ROBO1, ROBO2, ROR1, RP2, RRM2, RRM2B, RSPO1, RSPO3, RTBDN, RTN4R, RUVBL1, RWDD1, S100A11, S100A12, S100A16, S100A4, S100P, SAMD9L, SCAMP3, SCARA5, SCARB1, SCARB2, SCARF1, SCARF2, SCG2, SCG3, SCGB1A1, SCGB3A2, SCGN, SCLY, SCP2, SCRN1, SDC1, SDC4, SELE, SELP, SELPLG, SEMA3F, SEMA4C, SEMA4D, SEMA7A, SEPTIN9, SERPINA11, SERPINA12, SERPINA9, SERPINB1, SERPINB5, SERPINB6, SERPINB8, SERPINB9, SERPINE1, SESTD1, SETMAR, SEZ6L, SEZ6L2, SF3B4, SFRP1, SFTPA1, SFTPA2, SFTPD, SH2B3, SH2D1A, SHMT1, SIAE, SIGLEC1, SIGLEC10, SIGLEC15, SIGLEC6, SIGLEC7, SIGLEC9, SIRPA, SIRPB1, SIRT2, SIRT5, SIT1, SKAP1, SKAP2, SLAMF1, SLAMF6, SLAMF7, SLAMF8, SLC16A1, SLC27A4, SLC39A14, SLC39A5, SLIT2, SLITRK2, SLITRK6, SMAD1, SMAD5, SMARCA2, SMOC1, SMOC2, SMPD1, SMPDL3A, SNAP23, SNAP29, SNCG, SNX9, SOD1, SORCS2, SORD, SORT1, SOST, SPARC, SPARCL1, SPINK1, SPINK4, SPINK5, SPINK6, SPINT1, SPINT2, SPOCK1, SPON1, SPON2, SPP1, SPRY2, SRC, SRP14, SRPK2, SSB, SSC4D, SSC5D, ST3GAL1, ST6GAL1, STAMBP, STAT5B, STC1, STC2, STIP1, STK11, STK24, STK4, STX16, STX4, STX6, STX8, STXBP3, SUGT1, SULT1A1, SULT2A1, SUMF2, SUSD1, SUSD2, TACC3, TACSTD2, TAFA5, TANK, TARBP2, TBC1D17, TBC1D23, TBC1D5, TBCB, TBCC, TBL1X, TCL1A, TCL1B, TCN2, TDRKH, TEK, TFF1, TFF2, TFF3, TFPI, TFPI2, TFRC, TGFA, TGFB1, TGFBI, TGFBR2, TGFBR3, TGM2, THBD, THBS2, THBS4, THOP1, THPO, THY1, TIA1, TIE1, TIGAR, TIMD4, TIMP1, TIMP3, TIMP4, TINAGL1, TJAP1, TLR3, TMPRSS15, TMPRSS5, TMSB10, TNC, TNF, TNFAIP8, TNFRSF10A, TNFRSF10B, TNFRSF10C, TNFRSF11A, TNFRSF11B, TNFRSF12A, TNFRSF13B, TNFRSF13C, TNFRSF14, TNFRSF19, TNFRSF1A, TNFRSF1B, TNFRSF21, TNFRSF4, TNFRSF6B, TNFRSF8, TNFRSF9, TNFSF10, TNFSF11, TNFSF12, TNFSF13, TNFSF13B, TNFSF14, TNNI3, TNR, TNXB, TP53, TP53INP1, TPMT, TPP1, TPPP3, TPSAB1, TPT1, TRAF2, TREM2, TREML2, TRIAP1, TRIM21, TRIM5, TSHB, TSLP, TSPAN1, TST, TXLNA, TXNDC15, TXNDC5, TXNRD1, TYMP, TYRO3, UBAC1, ULBP2, UMOD, USO1, USP8, UXS1, VAMP5, VASH1, VASN, VAT1, VCAM1, VCAN, VEGFA, VEGFC, VEGFD, VIM, VMO1, VNN2, VPS37A, VPS53, VSIG4, VSIR, VSTM1, VSTM2L, VTA1, VTCN1, VWA1, VWC2, VWF, WARS1, WAS, WASF1, WASF3, WFDC12, WFDC2, WFIKKN1, WFIKKN2, WIF1, WNT9A, WWP2, XCL1, XG, XPNPEP2, XRCC4, YES1, YTHDF3, ZBTB16, ZBTB17

Column: 44161_2024_567_MOESM3_ESM.xlsx-ST_4-Unnamed_1; 44161_2024_567_MOESM4_ESM.xlsx-ST_3-Supplementary_Table_3_Pairwise_correlation_matrix_for_the_circulating_proteins_measured_in_the_included_participants; 44161_2024_567_MOESM5_ESM.csv--Protein; 44161_2024_567_MOESM7_ESM.csv--Protein; 44161_2024_567_MOESM14_ESM.csv--Unnamed_0; and 1 more
Genes (1450): AARSD1, ABHD14B, ABL1, ACAA1, ACAN, ACE2, ACOX1, ACP5, ACP6, ACTA2, ACTN4, ACVRL1, ACY1, ADA, ADA2, ADAM15, ADAM22, ADAM23, ADAM8, ADAMTS13, ADAMTS15, ADAMTS16, ADAMTS8, ADCYAP1R1, ADGRB3, ADGRE2, ADGRE5, ADGRG1, ADGRG2, ADH4, ADM, AFP, AGER, AGR2, AGR3, AGRN, AGRP, AGXT, AHCY, AHSP, AIF1, AIFM1, AK1, AKR1B1, AKR1C4, AKT1S1, AKT3, ALCAM, ALDH1A1, ALDH3A1, ALPP, AMBN, AMBP, AMFR, AMIGO2, AMN, AMY2A, AMY2B, ANG, ANGPT1, ANGPT2, ANGPTL1, ANGPTL2, ANGPTL3, ANGPTL4, ANGPTL7, ANKRD54, ANPEP, ANXA10, ANXA11, ANXA3, ANXA4, ANXA5, AOC1, AOC3, APBB1IP, APEX1, APLP1, APOH, APOM, APP, APRT, AREG, ARG1, ARHGAP1, ARHGAP25, ARHGEF12, ARID4B, ARNT, ARSA, ARSB, ART3, ARTN, ASAH2, ASGR1, ATF2, ATG4A, ATOX1, ATP5IF1, ATP5PO, ATP6AP2, ATP6V1D, ATP6V1F, ATXN10, AXIN1, AXL, AZU1, B4GALT1, B4GAT1, BACH1, BAG3, BAG6, BAIAP2, BAMBI, BANK1, BAX, BCAM, BCAN, BCL2L11, BCR, BGN, BID, BIN2, BIRC2, BLMH, BLVRB, BMP4, BMP6, BOC, BPIFB1, BRK1, BSG, BST1, BST2, BTC, BTN2A1, BTN3A2, C19orf12, C1QA, C1QTNF1, C2, C2CD2L, C4BPB, CA1, CA11, CA12, CA13, CA14, CA2, CA3, CA4, CA5A, CA6, CA9, CALB1, CALB2, CALCA, CALCOCO1, CAMKK1, CANT1, CAPG, CARHSP1, CASP1, CASP10, CASP2, CASP3, CASP8, CBLIF, CBLN4, CC2D1A, CCDC80, CCL11, CCL13, CCL14, CCL15, CCL16, CCL17, CCL18, CCL19, CCL2, CCL20, CCL21, CCL22, CCL23, CCL24, CCL25, CCL26, CCL27, CCL28, CCL3, CCL4, CCL5, CCL7, CCL8, CCN1, CCN2, CCN3, CCN4, CCN5, CCS, CCT5, CD109, CD14, CD160, CD163, CD164, CD177, CD1C, CD200, CD200R1, CD207, CD209, CD22, CD244, CD27, CD274, CD276, CD28, CD2AP, CD300C, CD300E, CD300LF, CD300LG, CD302, CD33, CD34, CD38, CD4, CD40, CD40LG, CD46, CD48, CD5, CD55, CD58, CD59, CD6, CD63, CD69, CD70, CD74, CD79B, CD83, CD84, CD8A, CD93, CD99, CD99L2, CDC27, CDC37, CDCP1, CDH1, CDH15, CDH17, CDH2, CDH3, CDH5, CDH6, CDHR1, CDHR2, CDHR5, CDKN1A, CDKN2D, CDNF, CDON, CDSN, CEACAM1, CEACAM21, CEACAM3, CEACAM5, CEACAM8, CEBPB, CELA3A, CEP164, CEP20, CEP43, CEP85, CERT1, CES1, CES2, CES3, CETN2, CFC1, CGA, CGREF1, CHAC2, CHEK2, CHGB, CHI3L1, CHIT1, CHL1, CHMP1A, CHRDL1, CHRDL2, CIAPIN1, CKAP4, CLC, CLEC10A, CLEC11A, CLEC14A, CLEC1A, CLEC1B, CLEC4A, CLEC4C, CLEC4D, CLEC4G, CLEC5A, CLEC6A, CLEC7A, CLIP2, CLMP, CLPP, CLPS, CLSPN, CLSTN1, CLSTN2, CLTA, CLUL1, CNDP1, CNPY2, CNPY4, CNST, CNTN1, CNTN2, CNTN3, CNTN4, CNTN5, CNTNAP2, COL18A1, COL1A1, COL4A1, COL6A3, COL9A1, COLEC12, COMP, COMT, COPE, CORO1A, COX5B, CPA1, CPA2, CPB1, CPE, CPM, CPPED1, CPVL, CPXM1, CR2, CRACR2A, CRADD, CREG1, CRELD2, CRH, CRHBP, CRHR1, CRIM1, CRIP2, CRIPTO, CRISP2, CRKL, CRLF1, CRNN, CRTAC1, CRTAM, CRX, CSF1, CSF2RA, CSF3, CST3, CST5, CST6, CST7, CSTB, CTF1, CTRB1, CTRC, CTSB, CTSC, CTSD, CTSF, CTSH, CTSL, CTSO, CTSV, CTSZ, CX3CL1, CXADR, CXCL1, CXCL10, CXCL11, CXCL12, CXCL13, CXCL14, CXCL16, CXCL17, CXCL3, CXCL5, CXCL6, CXCL8, CXCL9, DAB2, DAG1, DAPP1, DARS1, DBI, DBNL, DCBLD2, DCN, DCTN1, DCTN2, DCTN6, DCTPP1, DCXR, DDAH1, DDC, DDR1, DECR1, DFFA, DGKZ, DIABLO, DKK1, DKK3, DKK4, DKKL1, DLK1, DLL1, DNAJA2, DNAJB1, DNAJB8, DNER, DNMBP, DNPH1, DOK2, DPEP1, DPEP2, DPP10, DPP4, DPP6, DPP7, DPT, DPY30, DRAXIN, DRG2, DSC2, DSG2, DSG3, DSG4, DTX3, DUOX2, DUSP3, EBAG9, ECE1, EDA2R, EDAR, EDIL3, EFEMP1, EFNA1, EFNA4, EGF, EGFL7, EGFR, EGLN1, EIF4B, EIF4EBP1, EIF4G1, EIF5A, ELOA, ENAH, ENG, ENO1, ENO2, ENPP2, ENPP5, ENPP7, ENTPD2, ENTPD5, ENTPD6, EPCAM, EPHA1, EPHA10, EPHA2, EPHB4, EPHB6, EPHX2, EPO, EPS8L2, ERBB2, ERBB3, ERBB4, ERBIN, EREG, ERP44, ESAM, ESM1, EZR, F11R, F2R, F3, F7, F9, FABP1, FABP2, FABP4, FABP5, FABP6, FABP9, FADD, FAM3B, FAM3C, FAP, FAS, FASLG, FBP1, FCAR, FCER2, FCGR2A, FCGR2B, FCGR3B, FCN2, FCRL1, FCRL2, FCRL3, FCRL5, FCRL6, FCRLB, FEN1, FES, FETUB, FGF19, FGF2, FGF21, FGF23, FGF5, FGFBP1, FGFR2, FGR, FHIT, FIS1, FKBP1B, FKBP4, FKBP5, FKBP7, FLI1, FLRT2, FLT1, FLT3, FLT3LG, FLT4, FMNL1, FMR1, FOLR1, FOLR2, FOLR3, FOSB, FOXO1, FOXO3, FRZB, FST, FSTL3, FUCA1, FURIN, FUS, FUT8, FXN, FXYD5, FYB1, GAL, GALNT10, GALNT2, GALNT3, GALNT7, GAS6, GBP2, GBP4, GCG, GCNT1, GDF15, GDF2, GDNF, GFAP, GFER, GFOD2, GFRA1, GFRA2, GFRA3, GGA1, GGH, GGT1, GGT5, GH1, GH2, GHRHR, GHRL, GKN1, GLB1, GLO1, GLOD4, GLRX, GLT8D2, GMPR, GNE, GNLY, GOLM2, GOPC, GP1BA, GP2, GP6, GPA33, GPC1, GPC5, GPKOW, GPNMB, GPR37, GRAP2, GRK5, GRN, GRPEL1, GSAP, GSTA1, GSTA3, GSTP1, GUCA2A, GUSB, GYS1, GZMA, GZMB, GZMH, HAGH, HAO1, HARS1, HAVCR1, HAVCR2, HBEGF, HBQ1, HCLS1, HDGF, HEBP1, HEXIM1, HGF, HGS, HK2, HLA-DRA, HLA-E, HMBS, HMOX1, HMOX2, HNMT, HNRNPK, HPCAL1, HPGDS, HS3ST3B1, HS6ST1, HSD11B1, HSP90B1, HSPA1A, HSPB1, HSPB6, HSPG2, HTRA2, HYAL1, HYOU1, ICA1, ICAM1, ICAM2, ICAM3, ICAM4, ICAM5, ICOSLG, IDI2, IDS, IDUA, IFNG, IFNGR1, IFNGR2, IFNL1, IFNLR1, IGF1R, IGF2R, IGFBP1, IGFBP2, IGFBP3, IGFBP4, IGFBP6, IGFBP7, IGFBPL1, IGSF3, IGSF8, IKBKG, IKZF2, IL10, IL10RA, IL10RB, IL11, IL12B, IL12RB1, IL13, IL13RA1, IL15, IL15RA, IL16, IL17A, IL17C, IL17D, IL17F, IL17RA, IL17RB, IL18, IL18BP, IL18R1, IL18RAP, IL19, IL1A, IL1B, IL1R1, IL1R2, IL1RAP, IL1RN, IL2, IL20, IL20RA, IL22RA1, IL24, IL2RA, IL2RB, IL32, IL33, IL33R, IL34, IL36R, IL3RA, IL4, IL4R, IL5, IL5RA, IL6, IL6R, IL6ST, IL7, IL7R, ILKAP, IMPA1, ING1, INHBC, INPP1, INPPL1, IPCEF1, IQGAP2, IRAG2, IRAK1, IRAK4, ISLR2, ISM1, ITGA11, ITGA5, ITGA6, ITGAM, ITGAV, ITGB1, ITGB1BP1, ITGB1BP2, ITGB2, ITGB5, ITGB6, ITGB7, ITIH3, ITM2A, IVD, JAM2, JCHAIN, JUN, KAZALD1, KCNIP4, KDR, KEL, KIFBP, KIR2DL3, KIR3DL1, KIRREL2, KIT, KITLG, KLB, KLK1, KLK10, KLK11, KLK12, KLK13, KLK14, KLK4, KLK6, KLK8, KLRB1, KLRD1, KRT14, KRT18, KRT19, KRT5, KYAT1, KYNU, L1CAM, LACTB2, LAG3, LAIR1, LAIR2, LAMA4, LAMP2, LAMP3, LAP3, LAT, LAT2, LAYN, LBP, LBR, LCN2, LDLR, LEFTY2, LEP, LEPR, LGALS1, LGALS3, LGALS4, LGALS8, LGALS9, LGMN, LHB, LHPP, LIF, LIFR, LILRA2, LILRA5, LILRB1, LILRB2, LILRB4, LILRB5, LPCAT2, LPL, LPO, LRIG1, LRP1, LRP11, LRPAP1, LRRC25, LRRN1, LSM1, LSP1, LTA, LTA4H, LTBP2, LTBP3, LTBR, LTO1, LXN, LY6D, LY75, LY9, LY96, LYAR, LYN, LYPD1, LYPD3, LYPD8, MAD1L1, MAEA, MAGED1, MANF, MANSC1, MAP2K6, MAP3K5, MAP4K5, MAPK9, MAPT, MARCO, MASP1, MATN2, MATN3, MAVS, MAX, MB, MCAM, MCFD2, MDGA1, MDK, MED18, MEGF10, MEGF9, MEP1B, MEPE, MERTK, MESD, MET, METAP1, METAP1D, METAP2, MFAP3, MFAP5, MFGE8, MGLL, MGMT, MIA, MIF, MILR1, MITD1, MLN, MME, MMP1, MMP10, MMP12, MMP13, MMP3, MMP7, MMP8, MMP9, MNDA, MOG, MPHOSPH8, MPI, MPIG6B, MPO, MRPL46, MSLN, MSMB, MSR1, MSRA, MSTN, MTPN, MUC13, MUC16, MVK, MYO9B, MYOC, MZB1, MZT1, NAAA, NADK, NAMPT, NBL1, NBN, NCAM1, NCAM2, NCAN, NCF2, NCK2, NCLN, NCR1, NCS1, NDRG1, NDUFS6, NECTIN2, NECTIN4, NEFL, NELL1, NELL2, NFASC, NFATC1, NFATC3, NFKBIE, NGF, NID1, NID2, NINJ1, NME3, NMNAT1, NOMO1, NOS1, NOS3, NOTCH1, NOTCH3, NPDC1, NPPB, NPPC, NPTN, NPTX1, NPTXR, NPY, NRCAM, NRP1, NRP2, NRTN, NSFL1C, NT5C3A, NT5E, NTF3, NTF4, NTRK2, NTRK3, NUB1, NUCB2, NUDC, NUDT2, NUDT5, NXPH1, OBP2B, ODAM, OGFR, OGN, OLR1, OMD, OMG, OPTC, OSCAR, OSM, OSMR, OXT, P4HB, PADI2, PADI4, PAEP, PAG1, PAK4, PAM, PAMR1, PAPPA, PARK7, PARP1, PBLD, PCDH1, PCDH17, PCSK9, PDCD1, PDCD1LG2, PDCD5, PDCD6, PDGFA, PDGFB, PDGFC, PDGFRA, PDGFRB, PDLIM7, PDP1, PEAR1, PEBP1, PECAM1, PFDN2, PFKFB2, PGF, PGLYRP1, PHOSPHO1, PI3, PIGR, PIK3AP1, PIK3IP1, PILRA, PILRB, PKLR, PLA2G10, PLA2G15, PLA2G1B, PLA2G2A, PLA2G4A, PLA2G7, PLAT, PLAU, PLAUR, PLIN1, PLIN3, PLPBP, PLTP, PLXDC1, PLXNA4, PLXNB2, PLXNB3, PM20D1, PMVK, PNLIPRP2, PNPT1, PODXL, PODXL2, POLR2F, PON2, PON3, PPCDC, PPIB, PPM1A, PPME1, PPP1R12A, PPP1R2, PPP1R9B, PPP3R1, PPY, PQBP1, PRCP, PRDX1, PRDX3, PRDX5, PRDX6, PREB, PRELP, PRKAB1, PRKAR1A, PRKCQ, PRKRA, PRL, PROC, PROK1, PRSS2, PRSS27, PRSS8, PRTFDC1, PRTG, PRTN3, PSG1, PSIP1, PSMA1, PSMD9, PSME1, PSME2, PSMG3, PSPN, PSRC1, PTEN, PTGDS, PTH1R, PTK7, PTN, PTPN1, PTPN6, PTPRF, PTPRM, PTPRN2, PTPRS, PTS, PTX3, PVALB, PVR, PXN, QDPR, QPCT, RAB37, RAB6A, RAB6B, RABEPK, RABGAP1L, RAD23B, RANGAP1, RARRES1, RARRES2, RASA1, RASSF2, RBKS, RBP2, RBP5, RCOR1, REG1A, REG1B, REG3A, REG4, RELT, REN, RET, RETN, RGMA, RGMB, RGS8, RHOC, RIGI, RILP, RNASE3, RNASET2, RNF41, ROBO1, ROBO2, ROR1, RP2, RRM2, RRM2B, RSPO1, RSPO3, RTBDN, RTN4R, RUVBL1, RWDD1, S100A11, S100A12, S100A16, S100A4, S100P, SAMD9L, SCAMP3, SCARA5, SCARB1, SCARB2, SCARF1, SCARF2, SCG2, SCG3, SCGB1A1, SCGB3A2, SCGN, SCLY, SCP2, SCRN1, SDC1, SDC4, SELE, SELP, SELPLG, SEMA3F, SEMA4C, SEMA4D, SEMA7A, SEPTIN9, SERPINA11, SERPINA12, SERPINA9, SERPINB1, SERPINB5, SERPINB6, SERPINB8, SERPINB9, SERPINE1, SESTD1, SETMAR, SEZ6L, SEZ6L2, SF3B4, SFRP1, SFTPA1, SFTPA2, SFTPD, SH2B3, SH2D1A, SHMT1, SIAE, SIGLEC1, SIGLEC10, SIGLEC15, SIGLEC5, SIGLEC6, SIGLEC7, SIGLEC9, SIRPA, SIRPB1, SIRT2, SIRT5, SIT1, SKAP1, SKAP2, SLAMF1, SLAMF6, SLAMF7, SLAMF8, SLC16A1, SLC27A4, SLC39A14, SLC39A5, SLIT2, SLITRK2, SLITRK6, SMAD1, SMAD5, SMARCA2, SMOC1, SMOC2, SMPD1, SMPDL3A, SNAP23, SNAP29, SNCG, SNX9, SOD1, SOD2, SORCS2, SORD, SORT1, SOST, SPARC, SPARCL1, SPINK1, SPINK4, SPINK5, SPINK6, SPINT1, SPINT2, SPOCK1, SPON1, SPON2, SPP1, SPRY2, SRC, SRP14, SRPK2, SSB, SSC4D, SSC5D, ST3GAL1, ST6GAL1, STAMBP, STAT5B, STC1, STC2, STIP1, STK11, STK24, STK4, STX16, STX4, STX6, STX8, STXBP3, SUGT1, SULT1A1, SULT2A1, SUMF2, SUSD1, SUSD2, TACC3, TAFA5, TANK, TARBP2, TBC1D17, TBC1D23, TBC1D5, TBCB, TBCC, TBL1X, TCL1A, TCL1B, TCN2, TDRKH, TEK, TFF1, TFF2, TFF3, TFPI, TFPI2, TFRC, TGFA, TGFB1, TGFBI, TGFBR2, TGFBR3, TGM2, THBD, THBS2, THBS4, THOP1, THPO, THY1, TIA1, TIE1, TIGAR, TIMD4, TIMP1, TIMP3, TIMP4, TINAGL1, TJAP1, TLR3, TMPRSS15, TMPRSS5, TMSB10, TNC, TNF, TNFAIP8, TNFRSF10A, TNFRSF10B, TNFRSF10C, TNFRSF11A, TNFRSF11B, TNFRSF12A, TNFRSF13B, TNFRSF13C, TNFRSF14, TNFRSF19, TNFRSF1A, TNFRSF1B, TNFRSF21, TNFRSF4, TNFRSF6B, TNFRSF8, TNFRSF9, TNFSF10, TNFSF11, TNFSF12, TNFSF13, TNFSF13B, TNFSF14, TNNI3, TNR, TNXB, TP53, TP53INP1, TPMT, TPP1, TPPP3, TPSAB1, TPT1, TRAF2, TREM2, TREML2, TRIAP1, TRIM21, TRIM5, TSHB, TSLP, TSPAN1, TST, TXLNA, TXNDC15, TXNDC5, TXNRD1, TYMP, TYRO3, UBAC1, ULBP2, UMOD, USO1, USP8, UXS1, VAMP5, VASH1, VASN, VAT1, VCAM1, VCAN, VEGFA, VEGFC, VEGFD, VIM, VMO1, VNN2, VPS37A, VPS53, VSIG4, VSIR, VSTM1, VSTM2L, VTA1, VTCN1, VWA1, VWC2, VWF, WARS1, WAS, WASF1, WASF3, WFDC12, WFDC2, WFIKKN1, WFIKKN2, WIF1, WNT9A, WWP2, XCL1, XG, XPNPEP2, XRCC4, YES1, YTHDF3, ZBTB16, ZBTB17

Column: 44161_2024_567_MOESM3_ESM.xlsx-ST_6-Supplementary_Table_6_Genetic_variants_included_in_the_genetic_instruments_for_all_proteins_with_valid_cis-protein_quantitative_trait_loci_cis-pQTLs; 44161_2024_567_MOESM3_ESM.xlsx-ST_7-Supplementary_Table_7_F-statistics_and_R²_estimates_for_the_genetic_instruments_tested_in_cis-Mendelian_randomization_MR_analyes; 44161_2024_567_MOESM3_ESM.xlsx-ST_8-Supplementary_Table_8_Steiger_filtering_results_for_protein-disease_pairs_tested_in_sensitivity_cis-Mendelian_randomization_MR_analyses
Genes (426): ACE2, ACP5, ACTA2, ACVRL1, ADA2, ADAM8, ADAMTS15, ADAMTS8, ADGRG2, ADM, AGR2, AGRN, ALDH3A1, ALPP, AMBP, ANG, ANGPT2, ANGPTL1, ANGPTL3, ANGPTL4, ANXA10, ANXA5, AREG, ARSA, ASGR1, B4GALT1, B4GAT1, BAMBI, BCAM, BCAN, BPIFB1, BSG, BST2, BTN2A1, BTN3A2, C1QTNF1, CA6, CALCA, CANT1, CAPG, CBLN4, CCDC80, CCL11, CCL14, CCL15, CCL16, CCL17, CCL18, CCL20, CCL21, CCL22, CCL23, CCL3, CCL4, CCL7, CCN3, CCN4, CD14, CD163, CD27, CD274, CD300C, CD300E, CD300LF, CD300LG, CD302, CD4, CD40, CD46, CD48, CD59, CD70, CD74, CD79B, CD83, CD93, CD99L2, CDCP1, CDH2, CDH3, CDHR5, CEACAM5, CEACAM8, CGA, CHI3L1, CHRDL1, CKAP4, CLEC14A, CLEC1A, CLEC4D, CLEC5A, CLEC6A, CLEC7A, CLMP, CLSTN2, CNTN1, CNTN3, CNTN5, COL18A1, COL4A1, COL6A3, COLEC12, CREG1, CRELD2, CRHBP, CRIM1, CRIP2, CSF1, CST3, CSTB, CTSB, CTSD, CTSL, CTSO, CTSV, CTSZ, CX3CL1, CXADR, CXCL10, CXCL11, CXCL12, CXCL13, CXCL16, CXCL17, CXCL9, DDAH1, DDR1, DLL1, DPP6, DPP7, DPY30, DSC2, DTX3, EDA2R, EFEMP1, EFNA1, EFNA4, EGFR, ENAH, ENG, ENPP2, ENPP5, EPHA2, EPHB4, EPO, ESAM, ESM1, F7, FABP1, FABP2, FABP4, FABP5, FABP6, FAM3C, FAS, FASLG, FGF21, FGF23, FGFR2, FLRT2, FOLR1, FSTL3, FURIN, GAL, GAS6, GDF15, GFRA1, GGT5, GOLM2, GPR37, GRN, GRPEL1, GUCA2A, HAVCR1, HAVCR2, HGF, HLA-E, HNMT, HPGDS, HSPB6, HSPG2, HYOU1, ICAM1, ICAM3, ICAM5, IDUA, IFNG, IGF1R, IGF2R, IGFBP1, IGFBP2, IGFBP4, IGFBP7, IGFBPL1, IGSF3, IGSF8, IL10, IL10RB, IL12B, IL15, IL15RA, IL17C, IL18, IL18BP, IL18R1, IL19, IL1R1, IL1RN, IL2RA, IL33R, IL36R, IL4R, IL6ST, ITGA11, ITGA5, ITGAV, ITIH3, JAM2, KLK11, KLK13, KLK4, KLK8, KLRB1, KRT19, LAG3, LAIR1, LAMA4, LAMP3, LAYN, LBP, LCN2, LGALS1, LGALS4, LGALS9, LGMN, LILRA5, LILRB4, LRIG1, LRP11, LRRC25, LRRN1, LTBP2, LTBP3, LTBR, LY6D, LY9, LY96, MAD1L1, MANSC1, MATN2, MB, MCFD2, MDK, MEP1B, MILR1, MMP10, MMP12, MMP7, MMP8, MMP9, MSLN, MSR1, MSTN, MZB1, NBL1, NCAN, NCR1, NECTIN2, NECTIN4, NFASC, NID1, NOMO1, NOS1, NOS3, NOTCH3, NPDC1, NPPB, NRP1, NRP2, NTRK3, NUCB2, OGN, OMG, OSCAR, OSM, OSMR, P4HB, PDCD1, PDCD1LG2, PGF, PGLYRP1, PI3, PIGR, PIK3IP1, PILRA, PILRB, PLA2G15, PLA2G2A, PLAT, PLAUR, PLTP, PLXNB2, PON2, PON3, PRCP, PROC, PRSS2, PRSS8, PRTN3, PTGDS, PTK7, PTN, PTPRN2, PTX3, QPCT, RAB6A, RARRES2, RBP2, RBP5, REG1A, REG1B, REG3A, REG4, RELT, REN, RET, RETN, RNASET2, RRM2, RSPO1, RSPO3, SCARB2, SCARF1, SCARF2, SDC1, SEMA3F, SERPINA11, SERPINE1, SFRP1, SFTPA2, SFTPD, SIAE, SIGLEC1, SIGLEC10, SIGLEC7, SIRPB1, SLAMF1, SLAMF7, SLAMF8, SLC39A14, SMOC1, SMOC2, SMPD1, SNCG, SORCS2, SPINK1, SPINK4, SPINT1, SPINT2, SPON1, SPON2, SPP1, SSC4D, ST6GAL1, STC1, STC2, SUSD2, TAFA5, TCN2, TFF1, TFF2, TFF3, TFPI, TFPI2, TGFA, TGFBR2, THBD, THBS2, THY1, TIMD4, TIMP1, TIMP4, TINAGL1, TMSB10, TNC, TNF, TNFRSF10A, TNFRSF10B, TNFRSF10C, TNFRSF11A, TNFRSF11B, TNFRSF12A, TNFRSF13B, TNFRSF14, TNFRSF19, TNFRSF1A, TNFRSF1B, TNFRSF21, TNFRSF4, TNFRSF6B, TNFRSF8, TNFRSF9, TNFSF13, TNFSF13B, TPP1, TREM2, TRIAP1, TXNDC15, TXNDC5, ULBP2, UMOD, VCAM1, VCAN, VEGFA, VEGFD, VSIG4, VWA1, VWC2, WARS1, WFDC12, WFDC2, WFIKKN1, WIF1, WNT9A, XCL1, ZBTB17

Column: 44161_2024_567_MOESM3_ESM.xlsx-ST_12-Unnamed_1
Genes (67): ACTA2, ACVRL1, ADM, ANGPTL4, ANXA5, ASGR1, BCAN, BTN3A2, CCL16, CCL17, CD4, CD74, CDH2, CHI3L1, CHRDL1, CREG1, CRIM1, DLL1, EFEMP1, EPHB4, FABP1, FABP2, FABP4, FGF23, FURIN, GPR37, GRN, IDUA, IGFBP2, IL2RA, IL4R, ITGAV, LAMA4, LGALS9, LRIG1, LRRN1, LTBP2, MAD1L1, MDK, MMP12, MMP7, MSLN, MZB1, NPPB, PIK3IP1, PLA2G15, REG1A, REG3A, RELT, REN, SCARB2, SDC1, SLAMF7, SLAMF8, SMOC1, SPINT1, SPON1, STC2, TGFA, TIMD4, TNF, TNFRSF10B, TNFRSF14, TNFRSF1A, UMOD, WARS1, XCL1

Column: 44161_2024_567_MOESM3_ESM.xlsx-ST_14-Unnamed_3
Genes (37): ACTA2, ACVRL1, ADM, ANGPTL4, ASGR1, BCAN, CCL16, CD4, CHI3L1, CHRDL1, CREG1, CRIM1, EFEMP1, EPHB4, FABP2, FABP4, FURIN, IL4R, ITGAV, LGALS9, LRIG1, LTBP2, MDK, MSLN, MZB1, NPPB, PLA2G15, REG1A, RELT, SCARB2, SLAMF7, SMOC1, SPINT1, SPON1, STC2, TIMD4, TNFRSF14

Column: 44161_2024_567_MOESM3_ESM.xlsx-ST_20-Supplementary_Table_20_List_of_proteins_used_for_external_validation_analyses_in_the_WHI-LLS
Genes (514): ACAA1, ACE2, ACP5, ACTN4, ACVRL1, ADA, ADAM22, ADAM23, ADAMTS13, ADM, AFP, AGER, AGRP, AIF1, AKR1B1, ALCAM, ALPP, AMBP, ANG, ANGPT1, ANGPTL3, ANPEP, AOC3, APOM, ARHGAP25, ARTN, ASAH2, ATP6V1D, AXIN1, AXL, AZU1, BCAN, BLMH, BMP4, BMP6, BOC, BRK1, C1QA, C1QTNF1, C2, CA1, CA3, CA4, CA5A, CALCOCO1, CASP2, CASP3, CASP8, CBLIF, CBLN4, CCL11, CCL13, CCL14, CCL15, CCL16, CCL17, CCL18, CCL19, CCL2, CCL20, CCL23, CCL24, CCL25, CCL28, CCL3, CCL4, CCL5, CCL7, CCL8, CCT5, CD163, CD200, CD200R1, CD22, CD244, CD274, CD300C, CD300E, CD300LF, CD38, CD4, CD40, CD40LG, CD46, CD5, CD59, CD6, CD84, CD8A, CD93, CDC27, CDCP1, CDH1, CDH3, CDH5, CDH6, CDHR2, CEACAM8, CES1, CHI3L1, CHIT1, CHL1, CLEC10A, CLEC1B, CLIP2, CNDP1, CNPY2, CNTN1, CNTN5, COL18A1, COL1A1, COL9A1, COMP, CPA1, CPA2, CPB1, CPM, CPVL, CR2, CRTAC1, CRTAM, CSF1, CSF2RA, CSF3, CST3, CST5, CSTB, CTRC, CTSC, CTSD, CTSL, CTSZ, CX3CL1, CXCL1, CXCL10, CXCL11, CXCL14, CXCL16, CXCL5, CXCL6, CXCL8, CXCL9, DCN, DCTPP1, DDR1, DECR1, DKK1, DKK4, DLK1, DNER, DPP4, DRAXIN, DRG2, EDA2R, EFEMP1, EFNA4, EGFR, EIF4EBP1, ELOA, ENG, EPCAM, EPHB4, EPHB6, ERP44, EZR, F11R, F2R, F3, F7, FABP2, FABP4, FABP6, FAP, FAS, FCGR2A, FCGR2B, FCGR3B, FCN2, FCRL2, FETUB, FGF19, FGF21, FGF23, FGF5, FLRT2, FLT1, FLT3, FLT3LG, FOXO3, FRZB, FST, FUS, GALNT7, GAS6, GDF15, GDF2, GDNF, GFER, GFRA1, GFRA3, GGA1, GH1, GLO1, GNLY, GOPC, GP1BA, GP6, GPA33, GPC5, GRN, GZMA, HAGH, HAO1, HAVCR1, HBEGF, HBQ1, HGF, HLA-E, HMBS, HMOX1, HSPB1, HSPB6, HSPG2, ICAM1, ICAM2, ICAM3, ICAM4, ICAM5, IDUA, IFNG, IFNGR2, IGFBP1, IGFBP2, IGFBP3, IGFBP6, IGFBP7, IKBKG, IL10, IL10RA, IL10RB, IL12B, IL13, IL15RA, IL16, IL17A, IL17C, IL17D, IL17F, IL17RA, IL18, IL18BP, IL18R1, IL1A, IL1B, IL1R1, IL1R2, IL1RN, IL2, IL20, IL20RA, IL22RA1, IL24, IL2RA, IL2RB, IL33, IL33R, IL36R, IL4, IL4R, IL5, IL5RA, IL6, IL6R, IL7, IL7R, INPP1, ITGAM, ITGB1BP2, ITGB2, JAM2, JCHAIN, KIT, KITLG, KLK4, KLK6, KYNU, L1CAM, LACTB2, LAIR2, LAP3, LAT, LAYN, LCN2, LDLR, LEP, LGALS3, LGALS4, LGALS8, LGALS9, LIF, LIFR, LILRB1, LILRB2, LILRB5, LPL, LRPAP1, LSP1, LTA, LTBP2, LTBR, LXN, MANF, MANSC1, MAPT, MARCO, MATN3, MB, MDGA1, MEGF9, MEPE, MERTK, MET, MFAP5, MLN, MME, MMP1, MMP10, MMP12, MMP3, MMP7, MMP9, MPO, MSR1, MSTN, MYO9B, NAAA, NAMPT, NBL1, NCAM1, NCAN, NCS1, NELL1, NGF, NID1, NMNAT1, NOTCH1, NOTCH3, NPPB, NPY, NRCAM, NRP1, NRP2, NRTN, NT5C3A, NTF3, NTRK2, NTRK3, OLR1, OSCAR, OSM, OSMR, PAM, PAPPA, PARP1, PCDH1, PCSK9, PDCD1LG2, PDGFA, PDGFB, PDGFRA, PECAM1, PGF, PGLYRP1, PI3, PIGR, PLA2G7, PLAT, PLAU, PLAUR, PLTP, PLXNB2, PLXNB3, PON3, PRCP, PRELP, PROC, PRSS2, PRSS27, PRSS8, PRTG, PRTN3, PSMD9, PSPN, PTPRM, PTPRS, PTX3, PVR, QPCT, RAB6A, RARRES2, REG1A, REG3A, REN, RETN, RGMA, RGMB, ROBO2, RP2, RSPO1, S100A12, S100A16, SCARA5, SCARB2, SCARF2, SCG2, SCGB3A2, SCGN, SCLY, SELE, SELP, SELPLG, SEPTIN9, SERPINA12, SERPINE1, SFTPA1, SFTPD, SIGLEC1, SIGLEC9, SIRPA, SIRT2, SLAMF1, SLAMF7, SMOC2, SMPD1, SOD1, SOD2, SORT1, SPARCL1, SPINK4, SPOCK1, SPON1, SPON2, SPP1, SRC, ST6GAL1, STAMBP, STK4, SULT1A1, TBL1X, TCN2, TEK, TFF3, TFPI, TFRC, TGFA, TGFB1, TGFBI, TGFBR3, TGM2, THBD, THBS2, THBS4, THPO, THY1, TIE1, TIMD4, TIMP1, TIMP4, TMPRSS5, TNC, TNF, TNFAIP8, TNFRSF10A, TNFRSF10B, TNFRSF10C, TNFRSF11A, TNFRSF11B, TNFRSF12A, TNFRSF13B, TNFRSF14, TNFRSF1A, TNFRSF1B, TNFRSF21, TNFRSF9, TNFSF10, TNFSF11, TNFSF12, TNFSF13B, TNFSF14, TNR, TNXB, TPMT, TPT1, TREML2, TSLP, TXNDC15, UBAC1, ULBP2, UMOD, USO1, VASN, VAT1, VCAM1, VEGFA, VEGFD, VMO1, VPS37A, VPS53, VWA1, VWC2, VWF, WFIKKN1, XCL1, YTHDF3
